Paper: PMC11563890
Source: Rummagene, which extracts columns of genes from supplementary tables. Genes are given as human symbols even where the study used another organism, and not in the table's order.

Column: NIHMS2026639-supplement-Supplementary_Information.docx-0-Protein_symbol
Genes (76): ABLIM3 APOA4 APOBEC3G B2M BCAN BCDIN3D BIRC7 C1RL C1S C2 C3 C4BPA C5 C6 C8G C9 CA6 CCL11 CCL14 CCL23 CCL25 CCL3 CCL7 CD40 CD59 CD8A CFB CFD CFHR1 CFHR5 CFI CGB3 CLU CR1 CXCL3 CXCL9 CXorf38 FER HEPH HLA-G IBSP IL10RB IL18R1 IL2 IL33R IL36A IL5 IMPA1 KIR3DL1 KITLG LBP LONP1 MASP1 MMP12 NGFR NRN1L NUMBL P4HB PAPPA PDCD1 PDGFC PLOD3 PRKRA PTP4A1 RAD51D RHOT1 RPLP2 SHARPIN TFRC TOM1 TRIL UCHL1 UCMA UROS VSIG4 YY2

Column: NIHMS2026639-supplement-Supplementary_Table_4.xlsx-Sheet1-Supplemental_Table_4_Literature_survey_of_blood_proteins_associated_with_GCA
Genes (49): AFP AMOT ANGPT1 ANGPT2 ATP5MK CCL11 CCL2 CCL25 CCL7 CD163 CD40 CHI3L1 COL18A1 CSF1 CXCL8 CXCL9 HPX IFNG IL10 IL10RB IL13 IL18 IL1B IL2 IL23A IL27 IL2RA IL31 IL6 KITLG MARCO MMP2 MMP9 MRC1 PROC PRTN3 PTX3 RETN S100A12 S100A8 S100A9 SAA1 SERPINA1 TEK TNC TNF TNFRSF1A TNFSF13B VEGFA
